Paper: PMC10754817
Gene lists read by software from the paper's tables and supplementary files (Rummagene). Names were converted to human gene symbols, whatever the organism studied; row order is not kept.

Column: 41598_2023_50327_MOESM1_ESM.docx-0-Gene
Caption: genes (TLS-RGs) were identified from the previous research to construct the risk model for CM**1**  Supplementary Tables
Genes (13): CCL18 CCL19 CCL2 CCL20 CCL21 CCL3 CCL4 CCL5 CCL8 CCR5 CD200 CD38 CD4

Column: 41598_2023_50327_MOESM1_ESM.docx-0-Gene_1
Caption: genes (TLS-RGs) were identified from the previous research to construct the risk model for CM**1**  Supplementary Tables
Genes (13): CD40 CD5 CSF2 CXCL11 CXCL13 CXCL8 CXCL9 CXCR3 FBLN7 GFI1 ICOS IGSF6 IL10

Column: 41598_2023_50327_MOESM1_ESM.docx-0-Gene_2
Caption: genes (TLS-RGs) were identified from the previous research to construct the risk model for CM**1**  Supplementary Tables
Genes (13): IL1R1 IL1R2 IL2RA IRF4 MS4A1 PDCD1 SDC1 SGPP2 SH2D1A STAT5A TIGIT TNFRSF17 TRAF6
